Source: Rummagene, which extracts columns of genes from supplementary tables. Genes are given as human symbols even where the study used another organism, and not in the table's order.

Genes (6): BAG6, C6orf47, CLIC1, GPANK1, MSH5, PRB3
Column: pbio.3000101.s010.xlsx-Sheet1-Unnamed_7
Caption: in S1 Fig. Many nucleotide differences in these genes were found among the strains (**S3**)  Nucleotide sequence pattern of seven pheromone-associated genes in 150 wild S. pombe strains.(XLSX)  Click here for additional data file

Paper: PMC6342294
